Paper: PMC12181843
Source: Rummagene, which extracts columns of genes from supplementary tables. Genes are given as human symbols even where the study used another organism, and not in the table's order.

Column: 13148_2025_1905_MOESM1_ESM.xlsx-Table_S2-Unnamed_7
Genes (53): ADARB2, ADCY9, ANKFY1, ANKH, BICC1, CAPN14, CBFA2T3, CCDC177, CCDC8, CDH3, CDH4, CDKL4, CERS3, CFAP74, CHRNE, COL21A1, COL9A3, CPT1B, CTIF, DAGLB, DLGAP2, DTX2, ENG, GALNT2, GNAT1, GNG7, GRK1, GRK2, ICAM5, KIF21B, KLF2, LITAF, LMTK3, MTMR4, MVB12B, MYO18A, MYT1L, NOM1, PACRG, PAX8, PCDHGA1, PTPRN2, RAMP1, RPH3AL, SENP5, SLC1A2, SLX4, SPTLC1, TNFRSF9, TRIM39, TTC7B, TTYH1, VPS53

Column: 13148_2025_1905_MOESM1_ESM.xlsx-Table_S3-Unnamed_4
Genes (7): CERS3, CFAP74, DAGLB, DLGAP2, GRK1, RPH3AL, TRIM39

Column: 13148_2025_1905_MOESM1_ESM.xlsx-Table_S4-Unnamed_4
Genes (46): ADARB2, ADCY9, ANKFY1, ANKH, BICC1, CAPN14, CBFA2T3, CCDC177, CCDC8, CDH3, CDH4, CDKL4, CHRNE, COL21A1, COL9A3, CPT1B, CTIF, DTX2, ENG, GALNT2, GNAT1, GNG7, GRK2, ICAM5, KIF21B, KLF2, LITAF, LMTK3, MTMR4, MVB12B, MYO18A, MYT1L, NOM1, PACRG, PAX8, PCDHGA1, PTPRN2, RAMP1, SENP5, SLC1A2, SLX4, SPTLC1, TNFRSF9, TTC7B, TTYH1, VPS53

Column: 13148_2025_1905_MOESM1_ESM.xlsx-Table_S5-Unnamed_6
Genes (7): CAPN14, COL21A1, GALNT2, LITAF, MVB12B, PACRG, VPS53
